Paper: PMC9359996
Source: Rummagene, which extracts columns of genes from supplementary tables. Genes are given as human symbols even where the study used another organism, and not in the table's order.

Column: 41398_2022_2053_MOESM2_ESM.xlsx-BRD1_targets-BRD1-L
Caption: nuclear-encoded mitochondrial (nMT) proteins from MitoCarta 3.0 [35]. Developmental brain transcriptome from Brainspan (www.brainspan.org); BRD**1**  Table S1
Genes (567): AZI2 MGAT1 TBC1D8 CZIB IL6 HPS3 COPS7A WDR7 ILKAP DNAAF5 STARD7 AFF1 CHML GSK3B WASL FBXO43 TXNL1 NEMP2 NEK5 KLC1 GNL3 DPY30 SPA17 MKRN2 EEA1 RPS29 ABRACL COPG1 RAB33B E4F1 MRPL45 CNTNAP1 CSNK1G2 CIAO3 NENF COA8 SERINC3 PREPL ZDHHC5 DNAJC3 NAALADL2 NFYC KIF5C ERMAP SMARCC2 SLC25A24 C17orf100 ARG2 METTL3 MYC HMG20A FDFT1 NFKB1 LRRC8C AGO3 DNAH8 WBP4 ZNF384 DNAJC19 CAMK2D PRR11 HIBADH PDPR IPO8 ZC3H11A SLC35G2 BARHL2 ZFHX3 CXADR PNRC2 APC SMAD3 SPCS1 CLPX RHOA NOL6 MTDH ZNF222 PEX12 RCOR1 LIN52 ZIC5 SYT6 LYST ZEB1 GJA3 TNFAIP1 KANSL2 C4orf36 NOS3 ITPA MAN2C1 GPAT4 ORMDL1 TGDS H2AC15 DMKN BOD1 AUTS2 S100A10 GLUL CEP120 DLX3 RAD51B PHKB DPP8 CTSH GPNMB PLOD1 BCO2 DEPP1 NUAK2 ASB7 ZNF536 HECA FOXJ3 LRP6 RDH11 SEMA4C TBCA NPBWR1 KIAA2013 NEURL4 ATP8A1 TTI2 ITGA10 HASPIN SVBP LY6G6F PIK3AP1 ZFYVE19 CAMKMT UTP25 SLC60A2 KLF9 ATXN3 BCL7B DDI2 PLEKHH3 AGFG2 FKBP15 UNK LRIG3 CDC25A GPN1 WDR4 GLI1 SP3 ZNF181 MN1 VPREB3 MAP1LC3B SPECC1 NAPG TOMM7 LINS1 EIF3CL IARS1 PTPN14 ATL2 UBAP2L ABHD3 ATRN ENPP5 RPN2 CNOT2 ACBD7 MRFAP1L1 ROCK1 PRMT1 TPGS2 HOXC4 EYA4 TUFM CSRNP3 NUDT9 EIF3D PRICKLE1 SRPK1 RICTOR MRFAP1 OXSM VAMP8 TANC1 SLC25A46 NCOA5 SIN3A TRAPPC5 ITFG1 RNF111 PNKP ARPP19 STAG1 DCLRE1C TPGS1 PSCA GABARAP MCAT ETF1 TMTC3 METTL9 CLTA ZNRF1 TUBE1 HPS4 SENP8 LSM4 USP18 FIGNL1 CYP26A1 KLHDC2 PTP4A2 PLEKHA7 MED31 SRRD HS2ST1 NUDT6 ZNHIT6 ELP3 MCEMP1 PIAS1 CEP192 ARL5B SNRK ZSWIM6 ANXA7 VCF1 MAML2 TAB1 DNAJB11 MARF1 EEF1AKMT2 RAP2A BBS2 SEC61G ZNF217 ACOD1 MYNN MRPL15 HOXC6 SPAG6 RBX1 HOXC9 VIM NLN CCR10 TMEM232 H2BC11 TNPO1 LHFPL6 PKN2 PSMB2 RPS13 PM20D2 MAK FERMT2 FAAP100 CCP110 NHLRC3 CBX3 BDH2 CEP290 CYB5D2 NSUN5 IMP4 SPAG16 PPP1R9A NIT2 RALY RNF145 MAP4K1 SOS2 ZNF521 PRCC EEF1G STK33 NT5DC3 TSEN2 BMPR2 IGSF22 LIN28B PROSER1 TDRD3 PMS1 PDLIM5 NABP2 APOL3 USF3 BMPR1A ACOT8 NDUFV3 GATAD2B PRKAR2A ANKRD40 PHAF1 MRPS16 RPS16 WARS1 ZNF704 TXLNB UACA TMEM170A TMPO KNTC1 LRRCC1 MZF1 MDC1 LRR1 TET2 ZFTA ERBIN RNASEH1 RHCG HIRA MBIP PM20D1 EIF3K ITPRID2 LAPTM4A FCGR2A SMC3 PDK1 NGLY1 TRAM1L1 SH2B1 ZSWIM3 NDE1 WDR25 DYNC1I2 MSH5 VWA2 TATDN2 DEXI C5orf15 MXD4 TAF13 CSTF2T SLX9 MYO9A GRHPR SLITRK1 DYRK1B IFT20 CEPT1 EIF2B2 VDAC2 GOLGA7B YLPM1 TRAP1 GTF2I GOLIM4 DYNLT1 RCN2 CACUL1 RAB14 CNR2 SPMIP3 PANK2 ZBED6 HAX1 FBXW12 PDSS2 SYNJ2BP TEDDM1 FAM229B MAF CLEC16A CHAC2 PCGF6 TCTA ZDHHC14 DNAJC17 ABHD16A CHERP ELF1 DEDD RB1 MKRN2OS CDCP2 FAS PSMB6 SIRT4 CYCS HNRNPA2B1 PRDM10 KLHL8 DPH5 RGS4 MYO18B ZC2HC1A SLC2A3 CCDC121 HDAC1 SLC19A2 RIOK2 RPUSD3 JARID2 TUBB CDK1 ABT1 H3-3B SLC9A9 SRARP ICA1 CHD7 LEO1 EED DRAM2 CNOT11 RASIP1 ZNF70 KLHL12 ICAM2 WLS ZNF138 SLC16A12 HSD17B11 NICN1 HEBP1 CCDC6 PPP5C FKTN ZFYVE26 UBR5 GOLM1 PRDX3 HROB HSDL2 CWF19L2 SLC31A1 USP54 H2BC15 TCF7L2 RSRC2 TSFM CLTCL1 UBR1 MPC1 H2AC11 SPINDOC CLIC1 GDE1 KDM7A SERPINB9 TBCCD1 RARB KIFBP ZCWPW2 MTMR11 SPATS2L TIMM23B TRMT11 CBFA2T2 ABCB8 MYPN FAF1 TLE3 DLAT CCNG2 CTNNBL1 ZNF444 PCOLCE2 WNT16 TRIO ZNF862 PBRM1 VRK1 GGCX ARL15 CCDC184 CENPC MLLT10 FNDC3B EMC8 SYTL3 ARID1B HOXA13 ZNF587 DCXR DLX2 TIMM23 NAA30 EPRS1 ZMAT2 PHF23 PIP4K2C ALDH6A1 RNF41 AFG2A TSC22D2 PTER CDKN2C GBX1 ARID5B FBXO31 CDK8 SKA2 TAF5 MTNAP1 BAG5 DPY19L1 TBC1D2 ZNF552 C22orf39 KIF11 GSTT2B URAD GLT8D1 MYOC RBM33 ZNF77 TTC32 GOLGA7 SLC25A20 RIC8A UBC ATMIN CLPB REM2 COX4I1 KIAA1328 ESYT2 RETREG1 DLD RALGAPA1 F3 CNOT1 SLC35A1 RBBP6 GRK3 ZNRF3 KCNT2 WNK1 ZC3H15 ZZEF1 ASB8 SCRN1 CRLS1 NDUFC2 UBTF FIMP1 MEGF9 TBC1D23 MKS1 LTAP1 VMA22 PLXNA2 CIBAR2 LRP10 SEPTIN11 DNAJC9 BET1L RABEP1 POLR2K CSNK1E PDIA5 SGTB PRKAR1B CHEK1 IFIT2 MTRF1 PIGK FBXO27 GUSB MROH8 DNAJC6 CALHM4

Column: 41398_2022_2053_MOESM2_ESM.xlsx-BRD1_targets-BRD1-S
Caption: nuclear-encoded mitochondrial (nMT) proteins from MitoCarta 3.0 [35]. Developmental brain transcriptome from Brainspan (www.brainspan.org); BRD**1**  Table S1
Genes (1067): LMBRD2 PSG5 TUBE1 SNRNP70 PPIH NSL1 PLAGL2 AATF IGF2BP3 SEC31A SCAMP2 TMTC3 NADK EIF2B3 CLIC1 MYLK4 FBXO31 NSUN5 TANC1 PANK2 NUDT6 SKI CYGB ACAA1 CYCS WDHD1 RHOBTB1 MAP1LC3B PLPP3 PRDX6 MORN5 CDK8 ARHGAP10 FLYWCH1 TAB1 TMEM94 HERPUD1 INO80B METTL15 SNX7 EOMES SLC4A1AP MAP4K1 CEPT1 ACAD10 EIF2S2 ANKRD36 UTP25 IGHMBP2 GEMIN4 SLC25A48 SLIT2 BAZ1A KRT36 CATSPERD RGMB RNF4 GPN3 DEF6 CDON COA3 SEMA4A MDM2 HOXD12 DDX24 CIP2A TIMM23B ELFN2 NLGN1 LMO2 RSPRY1 IFT122 AGPAT4 RPS6KL1 NDE1 SREK1IP1 CREG2 CEP290 ZSCAN9 ZZZ3 ZC3H10 UBE2L6 RRP1B ZNF546 PDGFC MYG1 NAIF1 ZNF587 NMT2 LITAF AP2A1 PPP1R9B CNR2 DNAJC22 SLC22A8 TAF13 EPHA7 RIPPLY3 SIKE1 NOPCHAP1 PAPSS2 SLF2 PLAGL1 HPSE RPS13 CREB3L2 ARL6IP5 ATP5ME PFDN5 YRDC COA8 UTP15 PNKP ABHD17A RPS7 PRPF39 PSMC1 CRNKL1 MDFIC NCKIPSD BTBD10 AFF1 ETFRF1 CA9 LNPEP ABHD3 TGDS GNL3 RALGAPA1 RPS5 SPAG6 SIRT7 SCLY AP4S1 SLC35A4 FER EPS8 TSKS CCNJL SIPA1L1 HOOK3 ZNHIT3 ARF6 PCSK5 EMG1 CYS1 DIP2A REM2 MED29 PNRC2 KANSL3 SDAD1 SUCLG2 DPH5 SORCS2 DNAJC25-GNG10 ALKBH3 YPEL5 BRD2 PARP2 CLEC16A USP54 DYNLL1 ZNF223 CLNS1A IPO8 R3HDM2 ZBTB48 TBC1D8 LRRC8D LRRCC1 SRGAP2B ANKRD23 ANKZF1 TTI2 SLC38A10 MXRA7 CCDC30 IMPA1 FUZ SKIC2 STRAP MTRFR PPRC1 RNF149 CFAP298 SENP1 PDAP1 FGFR2 ATP5PB TSPYL4 SHLD2 UBE2E1 RIOK2 SCYL2 ISL1 RAC1 BAG5 SEC24C HNRNPD SARNP CHERP SCUBE1 NCAPD3 CALM3 PRPF3 SRSF3 WDR27 TXNL1 GGPS1 UBE2Q2 PPP1R37 CWF19L2 GGA3 LANCL2 RDH11 FAU CPT1A NAAA CKS2 APBB2 VCAN SUPT7L AFG2A ZNF567 ARID4B HLCS PGBD4 CSTPP1 SLC25A21 MARVELD1 SNX1 C17orf58 DYNC2LI1 KIZ C5orf22 RAB30 SENP7 BUD31 VPS25 TLE1 HOXD9 H4C15 P3H3 RASSF6 IFT38 THAP10 TGIF2 VAMP8 JMJD4 POFUT1 NACC1 TBC1D2 FER1L5 ADAM15 ASNS PODXL AMIGO2 YWHAZ FAAP100 INHBC CDC42EP4 ENPP3 PPP1R14C LRRIQ3 MBLAC2 TRIP4 ARHGAP26 RIOK3 FBXO34 SOCS4 RMND5A DNAJC9 TSC22D2 CAB39L DNAI7 DRAM2 HOXB2 ZNF48 E4F1 DCAF7 PDPR SRGAP3 MRPL21 MCUR1 NR2C2 FKBP14 SNX3 PKNOX2 LPGAT1 IRGQ STRN3 SLC31A1 HOXA9 ALX4 WIPF2 VPS26A WDR11 HERC3 NOC2L GOLGA7 NCOA4 ABCE1 ERCC6L2 BTF3 RNF182 ARNT2 TMEM209 NOA1 MRPL16 ASF1B TNFRSF12A RSBN1 HAND1 ZNF444 ILF3 USP45 PLEKHA8 CDK2AP2 LYRM4 MEIG1 EIF3K SAMD9 JARID2 DEPDC4 CDNF NCOA5 UGT8 DCAF5 FNDC3B FOXO1 RASSF1 NUP50 ANKRD39 TUBG1 COPS4 FKBP15 PLD1 SGMS2 MYO9A ORAI3 FAM216A MBD6 LEO1 HCFC1R1 KDM4B EMC8 LMBR1 SATB1 GPR162 ZNF821 UBR2 HNRNPL GJC2 BNIPL PHAF1 SLC7A7 FLYWCH2 HASPIN KRCC1 RPL41 ANXA4 SPTLC1 SLC44A1 PSMB6 DNAI1 RRN3 FKTN GPD1L REEP3 CRPPA HTR2A ELOVL1 PSMB2 NEDD1 ZNF175 CTNNBIP1 NOTUM INTS5 CCDC184 SLC25A25 TBC1D23 ZSCAN5A RRP9 INO80 NAA30 MYD88 SFPQ NAALADL2 ETFDH TIMM10 ZNF224 MCOLN1 PDSS2 THAP5 TIMM23 CNIH2 FRY SERPINC1 ZNF446 FARP1 CKAP2 PNRC1 ARHGAP5 MRFAP1 DLD FOXF2 RELT ABT1 TBC1D9 SMYD2 TTLL7 ASB8 PICK1 RNF139 PRPF40A USP4 MRPL1 TRPC4AP CNTD1 CETN3 KBTBD2 SLC61A1 XBP1 RNF170 DHDH ANKRA2 SFMBT2 SH3GLB1 TMEM65 PGAP6 ZNF593 SKP2 PRDM5 RAD51B MOXD1 MAGI3 NPDC1 KIF18A NARS2 ZNF518A C6orf120 EFHB C2CD2L CTSH MFN1 HNRNPUL1 ZNF461 RAP2A PHKB ARF5 TESK2 DLX3 ANGEL2 SETD1A NAA20 CIAO2A RAD1 QRFPR TRAPPC5 PRDM6 SOBP RPN2 TSC1 ZNF493 MRPS16 IL4 TMEM272 INPP5A CAMKMT CSTF1 DGCR6L REXO2 PBRM1 CAPRIN1 LRRC59 PRKAA2 HIBADH MZF1 ITPKB HNF4G ATP6V0D1 PLCB3 CCNG2 GUSB UBC PCK1 TBCC TDG FAM227B GFI1B KLF6 RBM15 ITFG1 TUFM ENTPD2 BAMBI ATG9A BICRAL ZNF564 ZBTB2 DLGAP5 ARL1 RPL23A TSEN2 ZNF432 USP10 UBN2 MAP3K5 MTG1 STAP2 ERCC3 ABHD6 PPP3CA LMTK3 PRRC2B CYB5D2 CNIH1 NDUFA8 ENPP4 TRMT1 TMEM126B CDKN2C CSNK1G2 HEBP2 PPP1R11 ZBTB5 GAR1 CRKL TPP2 GOSR1 CNOT1 HES1 EIF2S1 NUP160 MINPP1 DDI2 ZCCHC14 THOC6 LRRC45 PIAS1 GPN2 UBA3 MTMR11 RNASEK DPY30 MRPL20 TNNI3K SOS2 MEF2D VPS28 COX4I1 RGS16 CARD8 DYNC1LI1 C4orf36 EYA3 AMN1 SLC30A5 GALNT7 MYL11 PCDH10 VPS36 PSMD14 WDR59 LGMN AKR1D1 KIAA2013 MARF1 COL16A1 LAPTM4B NELFE EPC2 OTOP1 FAM168A CPS1 ZNF576 ALAD PNPLA8 PAXBP1 MNAT1 LIMS1 DNAL1 MXRA8 CDK5RAP1 EXOG E2F5 SH3BP5L PHF20 TNC ZNF23 ORMDL2 NDUFS5 HOXA7 MAGOH JAM2 TPT1 ESYT1 CTDSP1 SPNS1 RUMY4 ZNF552 UQCC6 MAP2K1 RAET1G UBP1 RND1 ASXL2 PRKCQ ZZEF1 CARM1 PFKM ZNF503 ABHD14A FAM114A2 ZNHIT2 NOAZFP THAP11 AGRP POLR3C AURKA HNRNPUL2 STX6 LY6G6F AGK LINS1 COPS2 CFAP43 POLR2B ANKLE2 CEP192 MAGEF1 RIC8A IFI27L1 PJA2 HSF2BP RHNO1 FAM229B CUL7 HLA-E GALK2 EEF1G FBXO22 TOB1 MYO1C APOBEC3H SIT1 OXSR1 ZFAND5 PRKAR1A SOS1 VPS26B RNF115 KIFBP CDCA4 LRPPRC TTC9C RNF111 NUDT9 DMAC2L COASY FAM219A DLAT PRKAR1B PITPNM1 DDB2 HOXD10 PIGK WDR87 TMEM127 ARL4C SIRT4 TRIM37 MIPOL1 EIF3D WASHC3 SOCS5 APOC1 PURB KIAA0513 POFUT2 HLA-DMA SPAG7 GPT2 GART SH2B1 ATP2B4 MPC1 VPS50 VTI1B PDE12 ZNF318 ZEB1 MBTPS1 PIGW HNRNPA2B1 SOX21 CCDC174 CASQ2 TCP11L2 PAIP2 GNAI3 LONP1 STAM PRPF31 DAAM1 REV3L TFPT RPS16 SLC9A8 STK35 RANBP2 ABHD14A-ACY1 L2HGDH RPL26L1 BOD1L1 CD72 YARS2 TBK1 CFAP61 WTAP HSPA14 DNAJB9 ZBTB9 NAB1 MTMR7 CMTR1 PREPL DCK RPTOR PDHA2 TRNP1 B3GALNT2 PTAFR ASB7 AMBRA1 CLDND1 AAR2 MYL5 SNW1 GSTO1 SIX4 TRABD CIAO3 PCED1B GCM2 WDR7 BORCS7 PLCH1 VPS37B PEX7 SDC3 THUMPD3 EMC7 SENP8 RNF212B ZNF395 MYL12B HABP4 POLR3G ATL1 SH3RF3 PSAT1 HOXA5 TMEM168 NKX1-2 NOL3 ZNHIT6 TMEM72 MSH5 ZNF33B CIAO1 DNAJC19 RABGAP1L SEC24D RAB5IF KLHL42 CAV1 CKAP4 NUP107 GLUD1 CERS5 LMO4 TINF2 E2F8 CTNNBL1 SGF29 TATDN3 MROH8 ANXA7 MYL6B RBM33 MED23 ELK4 ARL6IP6 NHLRC3 CHEK1 CRLS1 BDP1 ZNF764 FREM2 TAF6L PARP3 PTPN4 HMOX1 SEPTIN1 HAUS6 APAF1 TMEM223 UBXN4 SLC16A1 NOL6 RETREG3 IFFO1 BKGD BIRC2 KPTN ZC3H15 FOXM1 DCAF11 MINK1 GGH SNX14 DIPK1A ZNF302 TMEM154 IFRD1 RAB5A CZIB ELP3 TM9SF4 ZBTB3 DEXI SLC12A2 MRPS7 KLC1 PIK3R2 SNRPF UQCC1 PCBP1 C4orf33 MBD4 HEY1 PSMD8 RMC1 DEMA1 PCBP4 DSE WASL DYRK1B CENPV TMEM132A MPND METTL3 CLDN6 ZNF74 KIAA1958 ZNRF3 ZKSCAN8 WBP1 MRPL3 MRPL49 CSRP2 ESYT2 ZNF440 WDR77 CWC27 ETNK1 TOMM20L SCLT1 ZFYVE26 UBE2T FAF1 DLG2 KIF3B SYDE2 CSK C1orf122 RNF145 GTF3C3 PKN2 ABCC3 CFAP97 RAET1E CDK17 SRRM5 SIPA1L3 CYTH4 PAF1 TAF5 IPO9 NAPEPLD VPS33A EED NKX3-2 DDIT3 DGUOK ZNF862 ZBTB43 RBM23 DTWD1 AKAP10 GBA1 PRKACA POP7 NEURL4 PIK3CB CBX3 MCEMP1 SLC2A11 CNOT11 METTL24 SON LUC7L3 PRSS35 NFKB1 MRPL2 ZNF250 DICER1 PABPC4 GLG1 NEK3 ST3GAL3 SNX18 ESS2 HAX1 MTF2 POLR2E DR1 DNAJC25 TMC7 WNT5A GTF3C5 DNAAF9 LRBA RPL30 MAPK1IP1L TOMM7 TKT TOP6BL IARS1 PSMC4 PIGY SLC7A8 TEAD1 PPP5C TMEM242 SUPT3H BRAP ALG10 EXD2 SLC25A10 PSME3IP1 TMEM216 C4orf46 STT3B NR4A2 CAPN7 RNPEP SLC39A9 ANAPC10 DNAAF5 KLHL12 SRSF9 TSSC4 PNMA1 HOXD13 SETD7 DYNLL2 MAP2K7 CACUL1 UBXN1 LEMD3 ARL5B ABHD16A STMN1 ATP6V1D HOXD11 UBR1 RHOB FARS2 BACH2 RBL1 TMEM179B MRPL52 MRPL15 NBEA PKDCC TBC1D12 FABP3 EPRS1 PAFAH2 DROSHA GNAI1 LSM6 MYO19 JAK1 PGPEP1 ERH TMPO IER3 NDUFS4 AMMECR1L CTSK PPM1L ZMAT2 CTRL YLPM1 LANCL1 IL6 FOXN2 COMMD10 HEXA FLOT1 U2AF2 IKBIP PHB2 SMAD6 DHX8 MKS1 OST4 MRFAP1L1 LSM4 TULP3 POP4 ADI1 ZNF791 MINDY3 KLF9 LRWD1 PROSER1 TEX9 MTERF4 RAB34 THAP9 UBE2C F2RL1 NIPBL BACC1 MSL2 TEFM SETDB2 GTF2H2 USP48 SLC4A9 ZNF254 GGCX ZNF286A MFAP3 SSMEM1 DZIP3 EIF4B BET1L STX4 ZBED3 ALG10B ALKBH4 SLC35A1 TBC1D5 KLHL17 KCMF1 PCNX4 AASDH BRIX1 VCP GDPD3 PRSS48
